Source: Rummagene, which extracts columns of genes from supplementary tables. Genes are given as human symbols even where the study used another organism, and not in the table's order.

Genes (10): FAU, HTR1E, RPS21, RPS23, RPS24, RPS25, RPS26, RPS27, RPS28, RPS29
Column: 12889_2026_28844_MOESM1_ESM.pdf-5-Unnamed_0

Paper: PMC13656496
